Paper: PMC12631847 (part 2 of 6)
Gene lists read by software from the paper's tables and supplementary files (Rummagene). Names were converted to human gene symbols, whatever the organism studied; row order is not kept.

Column: ADVS-12-e02269-s007.xlsx-RQ_vs_EV-Gene_Name
Genes (1869): AAK1 AARS1 ABCE1 ABCF1 ABCF2 ABCF3 ABHD12 ABI1 ABL2 ABRAXAS2 ACAA1 ACAA2 ACACA ACAD9 ACADVL ACAT1 ACAT2 ACBD3 ACIN1 ACLY ACO1 ACO2 ACOT13 ACOT2 ACOT7 ACOT9 ACP1 ACSL3 ACSL4 ACTB ACTC1 ACTR1A ACTR2 ACTR3 ADAM9 ADAR ADRM1 ADSL ADSS2 AFAP1 AFG3L2 AGFG1 AGO2 AGTRAP AHCTF1 AHCY AHCYL1 AHNAK AHNAK2 AHR AIFM1 AIMP1 AIMP2 AIP AK2 AK4 AKAP1 AKAP13 AKAP8 AKAP8L AKAP9 AKR1A1 AKR1C1 AKT1S1 ALDH18A1 ALDH1A3 ALDH7A1 ALDH9A1 ALDOA ALDOC AMPD2 ANK1 ANK2 ANKFY1 ANKHD1 ANKLE2 ANKRD17 ANKRD28 ANLN ANXA1 ANXA11 ANXA2 ANXA4 ANXA5 ANXA7 AP1B1 AP1M1 AP1M2 AP2A1 AP2B1 AP2M1 AP2S1 AP3B1 AP3D1 AP3M1 AP3S1 APEH APEX1 API5 APIP APLP2 APOB APP APPL1 APRT AQR ARF1 ARF4 ARF5 ARF6 ARFGAP1 ARFGEF1 ARFGEF2 ARFRP1 ARHGAP12 ARHGAP21 ARHGAP39 ARHGDIA ARHGEF1 ARHGEF10 ARHGEF2 ARHGEF7 ARID1A ARID1B ARL1 ARL3 ARL8A ARL8B ARPC1B ARPC2 ARPC4 ASCC2 ASNS ASS1 ATAD1 ATAD2 ATAD3A ATAD3B ATG3 ATG4B ATG7 ATL3 ATP11C ATP13A1 ATP1A1 ATP2A2 ATP2B1 ATP2B4 ATP2C1 ATP5F1A ATP5F1B ATP5F1C ATP5MG ATP5MK ATP5PB ATP5PO ATP6V0D1 ATP6V1A ATP6V1B1 ATP6V1B2 ATP6V1E1 ATP6V1G1 ATP6V1H ATXN2 ATXN2L AURKA AURKB BAG3 BAG4 BAG6 BAIAP2L1 BASP1 BAX BCAP31 BCAR1 BCAR3 BCL9L BET1 BICD2 BID BLZF1 BMP2K BOLA2 BPNT1 BRIX1 BST2 BUB3 BUD23 BYSL BZW2 C11orf58 C1orf174 C5orf24 C8orf33 CACYBP CAD CALD1 CALM2 CALML5 CALR CALU CAMK2D CAMK4 CAND1 CANX CAP1 CAP2 CAPG CAPN1 CAPN2 CAPNS1 CAPRIN1 CAPZA1 CAPZA2 CAPZB CARHSP1 CARM1 CARS1 CASP3 CAST CAT CAV1 CAVIN1 CAVIN3 CBL CBR1 CBR3 CBS CBX3 CCAR1 CCAR2 CCDC25 CCDC50 CCDC6 CCDC9 CCNB1 CCT2 CCT3 CCT4 CCT5 CCT6A CCT7 CCT8 CD151 CD2AP CD2BP2 CD44 CD70 CDC37 CDC42 CDC42BPB CDC42EP1 CDC5L CDC73 CDCP1 CDH11 CDH2 CDK19 CDK4 CDK5 CDK5RAP2 CDKAL1 CDKN2A CDV3 CEBPB CELF1 CENPF CEP170 CFL1 CHCHD3 CHD3 CHD4 CHERP CHMP5 CHORDC1 CIAPIN1 CIRBP CISD2 CIZ1 CKAP4 CKAP5 CLASP1 CLIC1 CLIC4 CLINT1 CLIP1 CLNS1A CLPP CLPTM1 CLTA CLTC CLUH CMAS CMPK1 CMTR1 CNBP CNDP2 CNN2 CNOT1 CNOT12 CNOT2 CNOT3 COLGALT1 COMT COPA COPB1 COPB2 COPE COPG1 COPS2 COPS3 COPS4 COPZ1 CORO1B CORO1C COX20 CPNE3 CPPED1 CPSF6 CPSF7 CPT1A CRAT CRIP2 CRK CRKL CROCC CRYZ CS CSDE1 CSE1L CSNK1A1 CSNK2A2 CSRP1 CSRP2 CSTB CSTF1 CSTF2 CSTF2T CTBP2 CTNNA1 CTNNB1 CTNND1 CTPS1 CTSB CTSL CTTN CTTNBP2NL CUL4B CYC1 CYFIP1 CYRIB DAG1 DAGLB DARS1 DARS2 DAZAP1 DBN1 DCD DCTN1 DCTN2 DCTN3 DCTN4 DCTPP1 DDB1 DDOST DDR2 DDX1 DDX17 DDX19A DDX21 DDX24 DDX39B DDX3X DDX41 DDX42 DDX46 DDX47 DDX5 DDX54 DDX56 DDX6 DECR1 DEGS1 DEK DENND4C DENR DFFA DHCR24 DHCR7 DHX15 DHX30 DHX36 DHX9 DIAPH1 DIAPH3 DIDO1 DIS3 DKC1 DLG1 DLGAP4 DNAJA1 DNAJA2 DNAJB1 DNAJB12 DNAJB4 DNAJC1 DNAJC13 DNAJC2 DNAJC7 DNM2 DNMBP DNTTIP2 DOCK7 DPF2 DPM1 DPP3 DPP9 DRG2 DSC1 DSG1 DSG2 DSP DST DSTN DTX3L DTYMK DVL2 DYM DYNC1H1 DYNC1I2 DYNC1LI1 DYNLL1 DYNLRB1 EBNA1BP2 EBP ECE1 ECPAS EDC3 EDC4 EEA1 EEF1A1 EEF1B2 EEF1D EEF1E1 EEF1G EEF2 EFHD1 EFHD2 EFNB1 EFTUD2 EGFR EHD1 EHD2 EHD4 EIF2A EIF2AK2 EIF2B3 EIF2B4 EIF2S1 EIF2S3 EIF3A EIF3B EIF3C EIF3D EIF3E EIF3G EIF3H EIF3I EIF3J EIF3K EIF3L EIF4A2 EIF4A3 EIF4B EIF4EBP1 EIF4G1 EIF4G2 EIF4G3 EIF4H EIF5 EIF5A EIF5B EIF6 ELAC2 ELAVL1 ELAVL2 ELMO2 ELOB ELOVL1 EMC1 EMD EML4 ENO1 ENSA EPHA2 EPN1 EPRS1 EPS15 EPS8 ERAP1 ERBIN ERC1 ERH ERLIN2 ERO1A ERP29 ERP44 ERRFI1 ESD ESYT1 ESYT2 ETF1 ETFA ETFB EWSR1 EXOC1 EXOC4 EXOSC4 EZR FADS1 FADS2 FAF2 FAM114A1 FAM120A FAM120B FAM120C FAM50A FAM91A1 FARP2 FARSA FARSB FASN FAT1 FBL FBXL18 FBXO22 FDFT1 FDPS FEN1 FERMT2 FGF2 FH FIP1L1 FKBP1A FKBP4 FKBP8 FLII FLNA FLNB FLOT1 FMR1 FNDC3B FOXK1 FRMD4A FSCN1 FTSJ3 FUBP1 FUBP3 FUS FXR1 FXR2 G3BP1 G3BP2 G6PD GAK GAPDH GAPVD1 GART GATAD2B GBE1 GBF1 GBP1 GCC2 GCLM GCN1 GDI1 GDI2 GEMIN4 GEMIN5 GFPT1 GFPT2 GGA1 GIGYF2 GIT2 GJA1 GLMN GLOD4 GLRX3 GLUD1 GMDS GMPS GNAI2 GNAI3 GNAO1 GNAQ GNAS GNB2 GNE GNL1 GNPDA1 GOLGA2 GOLGA3 GOLGA4 GOLGA5 GOLGB1 GOLT1B GOPC GOSR2 GPD2 GPHN GPRC5A GPRIN1 GRHPR GRIPAP1 GRSF1 GSK3B GSN GSPT1 GSTO1 GSTP1 GTF2F2 GTF2I GTPBP4 GYS1 H1-0 H1-3 H1-4 H1-5 H2AC14 H2BC9 H3-3B H3-7 H4C1 HACD1 HADHA HADHB HARS1 HAT1 HBS1L HCCS HCFC1 HDAC2 HDGF HDLBP HECTD1 HELZ2 HERC4 HEXIM1 HGH1 HGS HIGD1A HINT1 HINT2 HINT3 HK1 HK2 HLA-C HMBS HMGB1 HMGB2 HMGCS1 HMOX2 HNRNPA0 HNRNPA1 HNRNPA2B1 HNRNPA3 HNRNPAB HNRNPC HNRNPDL HNRNPF HNRNPH1 HNRNPH2 HNRNPH3 HNRNPK HNRNPL HNRNPM HNRNPR HNRNPU HNRNPUL1 HNRNPUL2 HOOK3 HPRT1 HSD17B10 HSD17B12 HSD17B4 HSDL2 HSP90AA1 HSP90AB1 HSP90B1 HSPA1B HSPA2 HSPA4 HSPA5 HSPA6 HSPA9 HSPB1 HSPBP1 HSPD1 HSPE1 HSPH1 HTATSF1 HUWE1 HYOU1 IARS1 IARS2 IDH2 IDH3A IFI16 IFIT1 IFIT3 IGBP1 IGF2BP2 IGF2BP3 IGF2R IK IKBKG IL6ST ILF2 ILF3 ILK IMMT IMPA1 IMPDH2 INA INPPL1 IPO5 IPO8 IPO9 IQGAP1 IRAK1 ISG15 IST1 ITGA3 ITGAV ITGB1 JAK1 JUN JUNB JUP KANK1 KANK2 KARS1 KCTD12 KCTD5 KEAP1 KHDRBS1 KHSRP KIAA1217 KIAA1671 KIDINS220 KIF11 KIF13B KIF14 KIF1B KIF1C KIF20A KIF22 KIF2C KIF4A KIF5B KIFC1 KIRREL1 KLC1 KLC2 KLC4 KPNA1 KPNA2 KPNA3 KPNA4 KPNA6 KPNB1 KPRP KRT18 KRT6B KYNU LAMP1 LAMTOR1 LANCL2 LAP3 LARP1 LARP4 LARP4B LARP7 LARS1 LASP1 LBR LDHA LDHB LDLR LENG8 LGALS1 LGALS3 LIMA1 LIMD1 LLGL1 LMAN1 LMAN2 LMNA LMNB1 LONP1 LOXL2 LPCAT1 LPP LRCH3 LRPPRC LRRC40 LRRC47 LRRC59 LRRFIP1 LSG1 LSM12 LSM14A LSM3 LSS LTA4H LUC7L2 LUZP1 LYPLA1 LYPLAL1 MACO1 MACROH2A1 MAFF MAGED2 MAGOH MAGOHB MALT1 MAN1B1 MAP1B MAP3K20 MAP4 MAP7D1 MAP7D3 MAPK1 MAPRE1 MAPRE2 MARCKS MARCKSL1 MAT2A MATR3 MBNL1 MCCC1 MCM2 MCM3 MCM4 MCM5 MCM6 MCM7 MCMBP MDH1 ME2 MEA1 MEPCE METAP1 MGAT1 MIA3 MICALL1 MID1 MIF MINDY1 MINK1 MIOS MKI67 MKRN2 MMP14 MON2 MORF4L2 MOV10 MPDU1 MPDZ MPZL1 MRPL2 MSH2 MSH6 MSN MSTO1 MT-CO2 MT2A MTA2 MTCL1 MTDH MTHFD1 MTHFD1L MTMR6 MTPN MVP MX1 MYCBP MYDGF MYEF2 MYG1 MYH10 MYH14 MYH9 MYL12A MYL6 MYO1B MYO1C MYO1E MYO6 MYO9B MYOF NAA10 NAA15 NAA30 NAGK NAMPT NANS NAP1L1 NAP1L4 NAPA NAPG NARS1 NASP NAT10 NAV1 NBN NCAPD2 NCAPH NCBP1 NCBP2 NCDN NCEH1 NCLN NCOA3 NCOA5 NCOA7 NCOR1 NDC1 NDC80 NDRG1 NDUFS1 NDUFS7 NECTIN2 NEDD8 NEK7 NEK9 NELFE NF2 NFATC4 NFKB2 NFX1 NHERF1 NIBAN1 NIBAN2 NKAP NKRF NMD3 NME1-NME2 NMT1 NNMT NNT NOB1 NONO NOP16 NOP2 NOP56 NOP58 NOTCH2 NOTCH3 NPEPPS NPLOC4 NPM1 NQO1 NR2C2AP NR3C1 NRAS NRBP1 NRDC NRG1 NSDHL NSF NSFL1C NSUN2 NSUN5 NT5C2 NT5DC1 NTMT1 NUCLEOLIN NUDC NUDCD1 NUDT21 NUDT5 NUFIP2 NUMB NUMBL NUP107 NUP153 NUP155 NUP205 NUP214 NUP35 NUP62 NUP85 NUP88 NUP93 NUP98 NXF1 OAS2 OAS3 OCIAD1 OCLN OGA OGDH OGFR OGT OPTN OSBP OSBPL3 OSBPL8 OSBPL9 OTUB1 OTUD4 OTUD6B OTULIN OXCT1 P4HA1 P4HA2 P4HB PA2G4 PABPC1 PABPC4 PABPN1 PACSIN2 PAFAH1B3 PAICS PAK2 PAK4 PALLD PALM PALM2AKAP2 PANK4 PAPSS1 PARD3 PARK7 PARP1 PARP14 PARP4 PATL1 PAWR PBDC1 PBK PBXIP1 PC PCBP1 PCBP2 PCCA PCK2 PCM1 PCMT1 PCNA PCYT1A PDCD5 PDCD6 PDCD6IP PDE12 PDE4DIP PDHA1 PDHB PDIA3 PDIA4 PDIA6 PDLIM1 PDLIM5 PDLIM7 PDS5A PDXDC1 PEBP1 PEF1 PELO PES1 PFAS PFDN1 PFDN2 PFKL PFKM PFKP PFN1 PFN2 PGAM1 PGAM5 PGD PGK1 PGLS PGM1 PGM3 PGRMC1 PGRMC2 PHACTR4 PHB1 PHB2 PHF5A PHGDH PHLDB2 PHPT1 PIN1 PIP4K2A PITHD1 PITPNA PITPNB PITRM1 PKN2 PKP1 PKP3 PKP4 PLAA PLCG1 PLCL2 PLD3 PLEC PLEKHF1 PLIN2 PLIN3 PLOD1 PLOD3 PLPBP PLRG1 PLS3 PLSCR1 PML PMPCA PMPCB PMVK PNP PNPLA6 POLD1 POLDIP3 POLR1C POLR1E POLR1G POLR2A POLR2B POP1 POR PPA1 PPAN-P2RY11 PPAT PPFIBP1 PPHLN1 PPIA PPIB PPIH PPIL4 PPM1G PPME1 PPP1CA PPP1CB PPP1R11 PPP1R12A PPP1R13L PPP1R18 PPP1R8 PPP2CA PPP2R1A PPP2R2A PPP2R5D PPP4R1 PPP5C PPP6C PRAF2 PRDX1 PRDX2 PRDX3 PRDX4 PRDX5 PRDX6 PREP PRKAA1 PRKAR1A PRKAR2A PRKCSH PRKDC PRMT1 PRMT5 PRPF3 PRPF4 PRPF40A PRPF6 PRPF8 PRPS1 PRPS2 PRRC1 PRRC2A PRRC2C PRSS56 PRUNE2 PSAT1 PSIP1 PSMA5 PSMA6 PSMA7 PSMC1 PSMC2 PSMC3 PSMC4 PSMC5 PSMC6 PSMD1 PSMD11 PSMD13 PSMD14 PSMD2 PSMD3 PSMD4 PSMD5 PSMD6 PSMD8 PSME1 PSME2 PSME3 PSME3IP1 PSMF1 PSMG1 PSPC1 PTBP1 PTBP3 PTGS2 PTK2 PTK7 PTPN1 PTPN11 PTPN12 PTPN23 PTPRK PUF60 PUM1 PURA PURB PVR PXDN PXN PYGB PYM1 QKI QRICH1 RAB10 RAB11B RAB11FIP1 RAB13 RAB14 RAB18 RAB1A RAB1B RAB21 RAB27B RAB2A RAB32 RAB34 RAB35 RAB3D RAB3GAP2 RAB5C RAB6A RAB6C RAB7A RAB8A RAB9A RABEP1 RABGAP1 RABGGTB RABL3 RAC1 RACGAP1 RACK1 RAD50 RAF1 RAI14 RALB RALY RAN RANBP1 RANBP2 RANBP3 RANBP9 RANGAP1 RAP1A RAP1B RAP2C RAPH1 RARS1 RASAL2 RB1CC1 RBBP4 RBBP7 RBM10 RBM12B RBM14 RBM15 RBM17 RBM25 RBM26 RBM27 RBM3 RBM39 RBM4 RBM4B RBM8A RBMS1 RBMX RBX1 RC3H1 RCC1 RCC2 RCN1 RDH11 RECQL REEP4 RELA RELB REPS1 RER1 RETSAT RFC2 RFC4 RGPD3 RHEB RHOA RHOC RHOG RHPN2 RIGI RING1 RIPK1 RIPK2 RND3 RNF113A RNF31 RNGTT RNH1 RNMT RNPEP RO60 ROBO1 RPA1 RPA2 RPA3 RPAP3 RPF2 RPL10A RPL11 RPL12 RPL13 RPL13A RPL14 RPL15 RPL17 RPL18 RPL18A RPL19 RPL21 RPL22 RPL23 RPL23A RPL24 RPL26 RPL27 RPL27A RPL28 RPL29 RPL3 RPL30 RPL31 RPL34 RPL35A RPL38 RPL4 RPL5 RPL6 RPL7 RPL7A RPL8 RPL9 RPLP0 RPN1 RPN2 RPRD1A RPRD1B RPRD2 RPS11 RPS12 RPS13 RPS14 RPS15A RPS16 RPS17 RPS18 RPS19 RPS2 RPS20 RPS21 RPS23 RPS24 RPS25 RPS26 RPS27 RPS27A RPS27L RPS3 RPS3A RPS4X RPS5 RPS6 RPS6KA3 RPS7 RPS8 RPS9 RPSA RRAGC RRAS RRAS2 RRBP1 RRM1 RRM2 RRP1 RRP12 RTCB RTF2 RTN1 RTN4 RUFY1 RUVBL1 RUVBL2 S100A10 S100A11 S100A6 S100A9 SACK1H SACM1L SAE1 SAFB SAFB2 SAMHD1 SAR1A SARNP SART1 SART3 SCAF11 SCAMP1 SCAMP3 SCAMP4 SCD SCFD1 SCRIB SCRN1 SCYL1 SDCBP SDHA SDHB SEC13 SEC22B SEC23A SEC23B SEC23IP SEC24A SEC24B SEC24C SEC24D SEC31A SEC61A1 SEC61B SEC63 SEH1L SENP3 SEPTIN10 SEPTIN7 SEPTIN9 SERBP1 SERPINB6 SERPINH1 SF1 SF3A1 SF3A3 SF3B1 SF3B2 SF3B3 SF3B4 SFN SFPQ SFXN1 SH3GL1 SH3GLB1 SH3GLB2 SH3PXD2B SHB SHC1 SHMT2 SHPRH SHROOM3 SHTN1 SIN3A SIPA1L3 SLAIN2 SLC12A2 SLC12A4 SLC16A1 SLC1A5 SLC20A2 SLC25A11 SLC25A13 SLC25A22 SLC25A24 SLC25A3 SLC25A5 SLC25A6 SLC30A7 SLC35B2 SLC38A2 SLC39A14 SLC3A2 SLC4A1AP SLC7A5 SLK SLTM SLU7 SMAD3 SMAP2 SMARCA4 SMARCA5 SMC1A SMC2 SMC3 SMC4 SMCHD1 SMG9 SMN1 SMPD4 SMTN SMU1 SNAP23 SNAP29 SND1 SNRNP200 SNRNP70 SNRPA SNRPD2 SNRPD3 SNRPE SNRPF SNRPN SNU13 SNW1 SNX1 SNX18 SNX2 SNX3 SNX6 SNX8 SNX9 SON SPAG9 SPART SPATS2L SPDL1 SPRY4 SPTAN1 SPTBN1 SPTLC1 SPTLC2 SQLE SQSTM1 SRA1 SRC SRI SRM SRP9 SRPK1 SRPRA SRPRB SRRM2 SRRT SRSF1 SRSF10 SRSF11 SRSF2 SRSF3 SRSF6 SRSF7 SRSF9 SS18 SSB SSBP1 SSRP1 ST13 STAM STAT1 STAT2 STAT3 STAT6 STAU1 STAU2 STIP1 STK24 STK3 STMN1 STOM STOML2 STRAP STRN4 STT3B STX12 STX4 STX5 STX7 STXBP1 STXBP3 SUGT1 SUMO1 SUMO2 SUN1 SUPT16H SUPT4H1 SUPT5H SUPT6H SVIL SYAP1 SYNC SYNCRIP SYNE2 SYNGR2 SYNGR3 SYNJ2 SYNM SYNPO TACC1 TAF15 TAGLN TAGLN2 TALDO1 TAP1 TAPBP TARDBP TARS1 TBC1D15 TBC1D2 TBC1D22A TBC1D22B TBC1D4 TBCA TBCB TBCC TBCD TBK1 TBL2 TCEA1 TCF20 TCP1 TDP2 TDRD3 TECR TEX264 TFG TFIP11 TFRC THEM6 THOC3 THOP1 THRAP3 THUMPD3 TIMM44 TIMM50 TIPRL TJAP1 TJP1 TJP2 TK1 TKT TLN1 TM9SF3 TMED10 TMED9 TMEM11 TMEM43 TMF1 TMOD3 TMUB1 TMX1 TNIK TNPO1 TNS3 TOE1 TOMM40 TOP1 TOP2B TOR1AIP1 TP53 TP53BP1 TP53BP2 TP53RK TPBG TPD52L2 TPI1 TPM3 TPM4 TPP2 TPR TPRN TPT1 TPX2 TRA2A TRA2B TRAFD1 TRAP1 TRIM25 TRIM28 TRIM56 TRIP10 TRIP11 TRIP12 TRIP13 TRIP6 TRMT1 TRMT112 TRPS1 TSG101 TSLIG3A TSLIG3B TSN TSR1 TST TSTD1 TTC1 TTK TTLL12 TUBA1B TUBA1C TUBA4A TUBB TUBB3 TUBB4B TUBB6 TUBB8 TUFM TUT7 TWF1 TWF2 TXLNA TXLNG TXN TXNDC17 TXNDC5 TXNL1 TYK2 TYMP U2SURP UACA UAP1 UBA1 UBA2 UBA5 UBA6 UBAP2 UBAP2L UBE2D3 UBE2L3 UBE2M UBE2N UBE2R2 UBLCP1 UBR4 UBXN1 UBXN4 UCHL1 UCHL3 UCHL5 UCK2 UFC1 UFD1 UFL1 UGDH UHRF1 UMPS UNC45A UNK UPF1 UPP1 UQCRC1 UQCRC2 USO1 USP10 USP14 USP15 USP19 USP24 USP5 USP6NL USP7 USP9X USP9Y UTP6 UTRN VAPA VAPB VARS1 VASP VBP1 VCL VCP VCPIP1 VDAC1 VDAC2 VDAC3 VIM VPS26A VPS29 VPS35 VPS37C VPS4B VPS51 VTA1 VTI1A VTI1B WARS1 WASF2 WBP11 WDR1 WDR13 WDR26 WDR36 WDR44 WDR46 WDR62 WDR77 WDR81 WNK1 WTAP XPO1 XPO5 XPO7 XPOT XRCC5 XRCC6 XRN1 XRN2 YAP1 YARS1 YBX1 YBX3 YIF1A YIPF5 YKT6 YLPM1 YTHDC1 YTHDF1 YTHDF2 YTHDF3 YWHAB YWHAE YWHAG YWHAH YWHAQ YWHAZ ZC3H13 ZC3H14 ZC3H4 ZC3HAV1L ZDHHC13 ZDHHC17 ZDHHC5 ZEB1 ZFPL1 ZFR ZNF207 ZNF326 ZNF428 ZNF638 ZNFX1 ZNRD2 ZPR1 ZW10 ZYX

Column: ADVS-12-e02269-s007.xlsx-RQ_vs_H2O2-Gene_Name
Genes (1857): AAK1 AARS1 ABCD3 ABCE1 ABCF1 ABCF2 ABCF3 ABHD12 ABI1 ABL2 ABRAXAS2 ACAA1 ACAA2 ACACA ACAD9 ACADVL ACAT1 ACAT2 ACBD3 ACIN1 ACLY ACO1 ACO2 ACOT2 ACOT7 ACOT9 ACP1 ACSL3 ACSL4 ACTB ACTC1 ACTR1A ACTR2 ACTR3 ADAM9 ADAR ADRM1 ADSL ADSS2 AFAP1 AFG3L2 AGFG1 AGO2 AGTRAP AHCTF1 AHCY AHCYL1 AHNAK AHNAK2 AHR AIFM1 AIMP1 AIMP2 AIP AK2 AK4 AKAP1 AKAP13 AKAP8 AKAP8L AKAP9 AKR1A1 AKT1S1 ALDH18A1 ALDH1A3 ALDH7A1 ALDOA ALDOC AMPD2 ANK1 ANKFY1 ANKHD1 ANKLE2 ANKRD17 ANKRD28 ANLN ANPEP ANXA1 ANXA11 ANXA2 ANXA4 ANXA5 ANXA7 AP1B1 AP1M1 AP1M2 AP2A1 AP2B1 AP2M1 AP2S1 AP3B1 AP3D1 AP3M1 APEH APEX1 API5 APIP APLP2 APP APPL1 APRT AQR ARCN1 ARF1 ARF4 ARF5 ARF6 ARFGAP1 ARFGEF1 ARFGEF2 ARFRP1 ARHGAP12 ARHGAP21 ARHGAP39 ARHGDIA ARHGEF10 ARHGEF2 ARHGEF7 ARID1A ARID1B ARL1 ARL3 ARL8A ARL8B ARPC1B ARPC2 ARPC4 ASCC2 ASNS ASS1 ATAD1 ATAD2 ATAD3A ATAD3B ATG3 ATG4B ATG7 ATIC ATL2 ATL3 ATP11C ATP13A1 ATP1A1 ATP2A2 ATP2B1 ATP2B4 ATP2C1 ATP5F1A ATP5F1B ATP5F1C ATP5MG ATP5MK ATP5PB ATP5PO ATP6V0D1 ATP6V1B1 ATP6V1B2 ATP6V1E1 ATP6V1G1 ATP6V1H ATXN2 ATXN2L AURKA AURKB BAG3 BAG4 BAG6 BAIAP2L1 BASP1 BAX BCAP31 BCAR1 BCAR3 BCL9L BET1 BICD2 BID BLZF1 BMP2K BOLA2 BRIX1 BST2 BUB3 BUD23 BYSL BZW2 C11orf58 C1orf174 C5orf24 C8orf33 CACYBP CAD CALD1 CALM2 CALML5 CALR CALU CAMK2D CAMK4 CAND1 CANX CAP1 CAP2 CAPG CAPN1 CAPN2 CAPNS1 CAPRIN1 CAPZA1 CAPZA2 CAPZB CARHSP1 CARM1 CARS1 CASP3 CAST CAT CAV1 CAVIN1 CAVIN3 CBL CBR1 CBR3 CBS CBX3 CCAR1 CCAR2 CCDC25 CCDC50 CCDC6 CCDC9 CCNB1 CCT2 CCT3 CCT4 CCT5 CCT6A CCT7 CCT8 CD151 CD2AP CD2BP2 CD44 CD70 CDC37 CDC42 CDC42EP1 CDC5L CDC73 CDCP1 CDH11 CDH2 CDK19 CDK4 CDK5 CDK5RAP2 CDKAL1 CDKN2A CDV3 CEBPB CELF1 CENPF CEP170 CFL1 CHCHD3 CHD3 CHD4 CHERP CHMP5 CHORDC1 CIAPIN1 CIRBP CISD2 CKAP4 CKAP5 CLASP1 CLIC1 CLIC4 CLINT1 CLIP1 CLNS1A CLPP CLPTM1 CLTA CLTC CLUH CMAS CMPK1 CMTR1 CNBP CNDP2 CNN2 CNOT1 CNOT12 CNOT2 CNOT3 COLGALT1 COMT COPA COPB1 COPB2 COPE COPG1 COPS2 COPS3 COPS4 COPS5 COPZ1 CORO1B CORO1C COTL1 COX20 CPNE3 CPPED1 CPSF6 CPSF7 CPT1A CRAT CRIP2 CRK CRKL CROCC CRYZ CS CSDE1 CSE1L CSNK1A1 CSRP1 CSRP2 CSTB CSTF1 CSTF2 CSTF2T CTBP2 CTNNA1 CTNNB1 CTNND1 CTPS1 CTSB CTSD CTSL CTTN CTTNBP2NL CUL2 CUL4B CYC1 CYFIP1 CYRIB DAG1 DAGLB DARS1 DARS2 DAZAP1 DBN1 DCD DCTN1 DCTN2 DCTN3 DCTN4 DCTPP1 DDB1 DDOST DDR2 DDX1 DDX17 DDX19A DDX21 DDX24 DDX27 DDX31 DDX39B DDX3X DDX41 DDX42 DDX46 DDX47 DDX5 DDX56 DDX6 DECR1 DEGS1 DEK DENND4C DENR DFFA DHCR24 DHCR7 DHX15 DHX30 DHX36 DHX9 DIAPH1 DIAPH3 DIDO1 DIS3 DKC1 DLAT DLG1 DLGAP4 DNAJA1 DNAJA2 DNAJB1 DNAJB4 DNAJC1 DNAJC13 DNAJC2 DNAJC7 DNM2 DNMBP DNMT1 DOCK7 DPF2 DPM1 DPP3 DPP9 DRG2 DSC1 DSG1 DSG2 DSP DST DSTN DTX3L DTYMK DVL2 DYM DYNC1H1 DYNC1LI1 DYNLL1 DYNLRB1 EBP ECE1 ECH1 ECPAS EDC3 EDC4 EEA1 EEF1A1 EEF1B2 EEF1D EEF1E1 EEF1G EEF2 EFHD1 EFNB1 EFTUD2 EGFR EHD1 EHD2 EHD4 EIF2A EIF2AK2 EIF2B3 EIF2B4 EIF2S1 EIF2S3 EIF3A EIF3B EIF3C EIF3D EIF3E EIF3G EIF3H EIF3I EIF3J EIF3K EIF3L EIF4A2 EIF4A3 EIF4B EIF4EBP1 EIF4G1 EIF4G2 EIF4G3 EIF4H EIF5 EIF5A EIF5B EIF6 ELAC2 ELAVL1 ELAVL2 ELMO2 ELOB ELOVL1 EMD EML4 ENO1 ENSA EPHA2 EPN1 EPRS1 EPS15 EPS8 ERAP1 ERBIN ERC1 ERH ERLIN2 ERP29 ERP44 ERRFI1 ESD ESYT1 ESYT2 ETF1 ETFA ETFB EWSR1 EXOC1 EXOC4 EXOSC3 EXOSC4 EZR FABP5 FADS1 FADS2 FAF2 FAM114A1 FAM120A FAM120B FAM120C FAM50A FAM91A1 FARP2 FARSA FARSB FASN FAT1 FBL FBXL18 FBXO22 FDFT1 FDPS FEN1 FERMT2 FGF2 FH FIP1L1 FKBP1A FKBP4 FKBP8 FLII FLNA FLNB FLOT1 FMR1 FNDC3B FOXK1 FRMD4A FSCN1 FTSJ3 FUBP1 FUBP3 FUS FXR1 FXR2 G3BP1 G3BP2 G6PD GAK GAN GAPDH GAPVD1 GART GATAD2B GBE1 GBF1 GBP1 GCC2 GCLM GCN1 GDI1 GDI2 GEMIN4 GEMIN5 GFM1 GFPT1 GFPT2 GGA1 GIGYF2 GIT2 GJA1 GLMN GLOD4 GLRX3 GLUD1 GMDS GMPS GNAI2 GNAI3 GNAO1 GNAQ GNAS GNB2 GNE GNL1 GNL3 GNPDA1 GOLGA2 GOLGA3 GOLGA4 GOLGA5 GOLGB1 GOLT1B GOPC GOSR2 GPD2 GPHN GPRC5A GPRIN1 GRHPR GRIPAP1 GSK3B GSN GSPT1 GSTO1 GSTP1 GTF2F2 GTF2I GTPBP4 GYS1 H1-0 H1-2 H1-3 H1-4 H1-5 H2AC14 H2BC9 H3-3B H3-7 H4C1 HACD1 HADHA HADHB HARS1 HAT1 HBS1L HCCS HCFC1 HDAC2 HDGF HDLBP HECTD1 HELZ2 HERC4 HEXIM1 HGH1 HGS HIGD1A HINT1 HINT2 HINT3 HK1 HK2 HLA-C HMBS HMGB1 HMGB2 HMGCS1 HMOX2 HNRNPA0 HNRNPA1 HNRNPA2B1 HNRNPA3 HNRNPAB HNRNPC HNRNPDL HNRNPF HNRNPH1 HNRNPH2 HNRNPH3 HNRNPK HNRNPL HNRNPM HNRNPR HNRNPU HNRNPUL1 HNRNPUL2 HOOK3 HPRT1 HSD17B10 HSD17B4 HSDL2 HSP90AA1 HSP90AB1 HSP90B1 HSPA1B HSPA2 HSPA4 HSPA5 HSPA6 HSPA9 HSPB1 HSPBP1 HSPD1 HSPE1 HSPH1 HTATSF1 HUWE1 HYOU1 IARS1 IARS2 IDH2 IDH3A IFI16 IFIT1 IFIT3 IFITM1 IGBP1 IGF2BP2 IGF2BP3 IGF2R IK IKBKG IL6ST ILF2 ILF3 ILK IMMT IMPA1 IMPDH2 INA INPPL1 IPO5 IPO8 IPO9 IQGAP1 IRAK1 ISG15 IST1 ITGA3 ITGAV ITGB1 JAK1 JUN JUNB JUP KANK1 KANK2 KARS1 KCTD12 KCTD5 KHDRBS1 KHSRP KIAA1217 KIAA1671 KIDINS220 KIF11 KIF13B KIF14 KIF1B KIF1C KIF20A KIF22 KIF2A KIF2C KIF4A KIF5B KIFC1 KIRREL1 KLC1 KLC2 KLC4 KPNA1 KPNA2 KPNA3 KPNA4 KPNA6 KPNB1 KPRP KRT18 KRT6B KYNU LAMP1 LAMTOR1 LANCL2 LAP3 LARP1 LARP4 LARP4B LARP7 LARS1 LASP1 LBR LDHA LDHB LDLR LENG8 LGALS1 LGALS3 LIMA1 LIMD1 LLGL1 LMAN1 LMAN2 LMNA LMNB1 LONP1 LOXL2 LPCAT1 LPP LRCH3 LRPPRC LRRC40 LRRC47 LRRC59 LRRFIP1 LSG1 LSM12 LSM14A LSM3 LSS LTA4H LUC7L2 LUZP1 LYPLA1 LYPLAL1 MACO1 MACROH2A1 MAFF MAGED2 MAGOH MAGOHB MALT1 MAN1B1 MAP1B MAP2K3 MAP3K20 MAP4 MAP7D1 MAP7D3 MAPK1 MAPRE1 MAPRE2 MARCKS MARCKSL1 MAT2A MATR3 MCCC1 MCM2 MCM3 MCM4 MCM5 MCM6 MCM7 MCMBP MDH1 ME2 MEA1 MEPCE METAP1 MIA3 MICALL1 MID1 MIF MINDY1 MINK1 MKI67 MKRN2 MMP14 MON2 MORF4L2 MOV10 MPDU1 MPDZ MPST MPZL1 MSH2 MSH6 MSN MSTO1 MT-CO2 MT2A MTA2 MTCL1 MTDH MTHFD1 MTHFD1L MTMR6 MTPN MVP MX1 MYCBP MYDGF MYEF2 MYG1 MYH10 MYH14 MYH9 MYL12A MYL6 MYO1B MYO1C MYO1E MYO6 MYO9B MYOF NAA10 NAA15 NAA30 NAA50 NAMPT NANS NAP1L1 NAP1L4 NAPA NAPG NARS1 NASP NAT10 NAV1 NBN NCAPD2 NCAPH NCBP1 NCBP2 NCDN NCEH1 NCLN NCOA3 NCOA5 NCOA7 NCOR1 NDC1 NDC80 NDRG1 NDUFA10 NDUFS7 NECTIN2 NEDD8 NEK7 NEK9 NELFE NF2 NFATC4 NFKB2 NFX1 NHERF1 NIBAN1 NIBAN2 NIPSNAP2 NKRF NMD3 NME1-NME2 NMT1 NNMT NNT NOB1 NONO NOP16 NOP2 NOP56 NOP58 NOTCH2 NOTCH3 NPEPPS NPLOC4 NPM1 NQO1 NR2C2AP NR3C1 NRAS NRBP1 NRDC NRG1 NSDHL NSF NSFL1C NSUN2 NSUN5 NT5C2 NT5DC1 NTMT1 NUCLEOLIN NUDC NUDCD1 NUDT21 NUDT5 NUFIP2 NUMB NUMBL NUP107 NUP153 NUP155 NUP205 NUP214 NUP35 NUP62 NUP85 NUP88 NUP93 NUP98 NXF1 OAS2 OAS3 OAT OCIAD1 OCLN OGA OGDH OGFR OGT OPTN OSBP OSBPL3 OSBPL8 OSBPL9 OTUB1 OTUD4 OTUD6B OTULIN OXCT1 P4HA1 P4HA2 P4HB PA2G4 PABPC1 PABPC4 PABPN1 PACSIN2 PAFAH1B3 PAICS PAK2 PAK4 PALLD PALM PALM2AKAP2 PANK4 PAPSS1 PARD3 PARK7 PARP1 PARP14 PARP4 PAWR PBDC1 PBK PBXIP1 PC PCBP1 PCBP2 PCCA PCK2 PCM1 PCMT1 PCNA PCYT1A PDCD5 PDCD6 PDCD6IP PDE12 PDE4DIP PDHA1 PDHB PDIA3 PDIA4 PDIA6 PDLIM1 PDLIM5 PDLIM7 PDP1 PDS5A PDXDC1 PEBP1 PEF1 PES1 PFAS PFDN1 PFDN2 PFKM PFKP PFN1 PFN2 PGAM1 PGAM5 PGD PGK1 PGLS PGM3 PGRMC1 PGRMC2 PHACTR4 PHB1 PHB2 PHF5A PHGDH PHLDB2 PHPT1 PIN1 PIP4K2A PITHD1 PITPNA PITPNB PITRM1 PKN2 PKP3 PKP4 PLAA PLCL2 PLD3 PLEC PLEKHF1 PLIN3 PLOD1 PLOD3 PLPBP PLRG1 PLS3 PLSCR1 PML PMPCA PMPCB PMVK PNP PNPLA6 POLD1 POLDIP3 POLR1C POLR1E POLR1G POLR2A POLR2B POP1 POR PPA1 PPAN-P2RY11 PPAT PPFIBP1 PPHLN1 PPIA PPIB PPIH PPIL4 PPM1G PPME1 PPP1CA PPP1CB PPP1R11 PPP1R12A PPP1R13L PPP1R18 PPP1R8 PPP2CA PPP2R1A PPP2R2A PPP2R5D PPP4R1 PPP5C PPP6C PRAF2 PRDX1 PRDX2 PRDX3 PRDX4 PRDX5 PRDX6 PREP PRKAA1 PRKAR1A PRKAR2A PRKCSH PRKDC PRMT1 PRMT5 PRPF3 PRPF31 PRPF4 PRPF40A PRPF6 PRPF8 PRPS1 PRPS2 PRRC1 PRRC2A PRRC2C PRSS56 PRUNE2 PSAT1 PSIP1 PSMA5 PSMA6 PSMA7 PSMC2 PSMC3 PSMC4 PSMC5 PSMC6 PSMD1 PSMD11 PSMD13 PSMD14 PSMD2 PSMD3 PSMD4 PSMD5 PSMD6 PSMD8 PSME1 PSME2 PSME3 PSME3IP1 PSMF1 PSMG1 PSPC1 PTBP1 PTBP3 PTGS2 PTK2 PTK7 PTPN1 PTPN11 PTPN12 PTPN23 PTPRK PUF60 PUM1 PURA PVR PXN PYGB PYM1 QKI QRICH1 RAB10 RAB11B RAB11FIP1 RAB13 RAB14 RAB18 RAB1A RAB1B RAB21 RAB27B RAB2A RAB32 RAB34 RAB35 RAB3GAP2 RAB5C RAB6A RAB6C RAB7A RAB8A RAB9A RABEP1 RABGAP1 RABGGTB RABL3 RAC1 RACK1 RAD50 RAF1 RAI14 RALB RALY RAN RANBP1 RANBP2 RANBP3 RANBP9 RANGAP1 RAP1A RAP1B RAP2C RAPH1 RARS1 RASAL2 RBBP4 RBM10 RBM12B RBM14 RBM15 RBM17 RBM25 RBM26 RBM27 RBM3 RBM39 RBM4 RBM4B RBM8A RBMS1 RBMX RBX1 RC3H1 RCC1 RCC2 RDH11 RECQL REEP4 RELA RELB REPS1 RER1 RETSAT RFC2 RFC4 RGPD3 RHEB RHOA RHOC RHOG RIGI RING1 RIPK1 RIPK2 RND3 RNF113A RNF31 RNGTT RNH1 RNMT RNPEP RO60 ROBO1 RPA1 RPA2 RPA3 RPAP3 RPF2 RPL10A RPL11 RPL12 RPL13 RPL13A RPL14 RPL15 RPL17 RPL18 RPL18A RPL19 RPL21 RPL22 RPL23 RPL23A RPL24 RPL26 RPL27A RPL28 RPL29 RPL3 RPL30 RPL31 RPL34 RPL35A RPL36A RPL38 RPL4 RPL5 RPL6 RPL7 RPL7A RPL8 RPL9 RPLP0 RPN1 RPN2 RPRD1A RPRD1B RPRD2 RPS11 RPS12 RPS13 RPS14 RPS15A RPS16 RPS17 RPS18 RPS19 RPS2 RPS20 RPS21 RPS23 RPS24 RPS25 RPS27 RPS27A RPS27L RPS3 RPS3A RPS4X RPS5 RPS6 RPS6KA1 RPS6KA3 RPS7 RPS8 RPS9 RPSA RRAGC RRAS RRAS2 RRBP1 RRM1 RRM2 RRP12 RSL1D1 RTCB RTF2 RTN1 RTN4 RUFY1 RUVBL1 RUVBL2 S100A10 S100A11 S100A6 SACK1H SACM1L SAE1 SAFB SAFB2 SAMHD1 SAR1A SARNP SART1 SART3 SCAF11 SCAMP1 SCAMP3 SCAMP4 SCD SCFD1 SCRIB SCRN1 SCYL1 SDCBP SDHA SDHB SEC13 SEC22B SEC23A SEC23B SEC23IP SEC24A SEC24B SEC24C SEC24D SEC31A SEC61A1 SEC61B SEC63 SEH1L SENP3 SEPTIN10 SEPTIN7 SEPTIN9 SERBP1 SERPINB6 SERPINH1 SF1 SF3A1 SF3A3 SF3B1 SF3B2 SF3B3 SF3B4 SFN SFPQ SFXN1 SH3GL1 SH3GLB1 SH3GLB2 SH3PXD2B SHB SHC1 SHMT2 SHROOM3 SHTN1 SIN3A SIPA1L3 SLAIN2 SLC12A2 SLC12A4 SLC16A1 SLC1A5 SLC20A2 SLC25A1 SLC25A11 SLC25A13 SLC25A22 SLC25A24 SLC25A3 SLC25A5 SLC25A6 SLC2A1 SLC30A7 SLC35B2 SLC38A2 SLC39A14 SLC3A2 SLC4A1AP SLC7A5 SLK SLTM SLU7 SMAD3 SMAP2 SMARCA4 SMARCA5 SMC1A SMC2 SMC3 SMC4 SMCHD1 SMG9 SMN1 SMPD4 SMTN SMU1 SNAP23 SNAP29 SND1 SNRNP200 SNRNP70 SNRPA SNRPD2 SNRPD3 SNRPE SNRPF SNRPN SNU13 SNW1 SNX1 SNX18 SNX2 SNX27 SNX3 SNX6 SNX8 SNX9 SON SPAG9 SPART SPATS2L SPDL1 SPRY4 SPTAN1 SPTBN1 SPTLC1 SPTLC2 SQLE SQSTM1 SRA1 SRC SRI SRM SRP9 SRPK1 SRPRA SRPRB SRRM2 SRRT SRSF1 SRSF10 SRSF11 SRSF2 SRSF3 SRSF6 SRSF7 SRSF9 SS18 SSB SSBP1 SSR4 SSRP1 ST13 STAM STAT1 STAT2 STAT3 STAT6 STAU1 STAU2 STIP1 STK24 STK3 STMN1 STOM STOML2 STRAP STRN4 STT3A STT3B STX12 STX4 STX5 STX7 STXBP1 STXBP3 SUCLA2 SUGP2 SUGT1 SUMO1 SUMO2 SUN1 SUPT16H SUPT4H1 SUPT5H SUPT6H SVIL SYAP1 SYNC SYNCRIP SYNE2 SYNGR2 SYNGR3 SYNJ2 SYNM SYNPO TACC1 TAF15 TAGLN TAGLN2 TALDO1 TAP1 TAP2 TAPBP TARDBP TARS1 TBC1D15 TBC1D2 TBC1D22A TBC1D22B TBC1D4 TBCA TBCB TBCD TBK1 TBL2 TCEA1 TCF20 TCP1 TDP2 TDRD3 TECR TFG TFIP11 TFRC THEM6 THOC3 THOP1 THRAP3 THUMPD3 TIMM44 TIMM50 TIPRL TJAP1 TJP1 TJP2 TK1 TKT TLN1 TM9SF3 TMED10 TMEM11 TMEM43 TMF1 TMOD3 TMUB1 TMX1 TNIK TNPO1 TNS3 TOE1 TOMM40 TOP1 TOP2B TOR1AIP1 TP53 TP53BP1 TP53BP2 TP53RK TPBG TPD52L2 TPI1 TPM3 TPM4 TPP2 TPR TPRN TPT1 TPX2 TRA2A TRA2B TRAFD1 TRAP1 TRIM25 TRIM28 TRIM56 TRIP10 TRIP11 TRIP12 TRIP13 TRIP6 TRMT1 TRMT112 TRPS1 TSG101 TSLIG3A TSLIG3B TSN TSR1 TST TSTD1 TTC1 TTK TTLL12 TUBA1B TUBA1C TUBA4A TUBB TUBB3 TUBB4B TUBB6 TUFM TUT7 TWF1 TWF2 TXLNA TXLNG TXN TXNDC17 TXNDC5 TXNL1 TYK2 TYMP U2AF1 U2SURP UACA UAP1 UBA1 UBA2 UBA3 UBA5 UBA6 UBAP2 UBAP2L UBE2D3 UBE2L3 UBE2M UBE2N UBE2R2 UBE2V1 UBL7 UBLCP1 UBR4 UBXN1 UBXN4 UCHL1 UCHL3 UCHL5 UCK2 UFC1 UFD1 UFL1 UGDH UHRF1 UNC45A UNK UPF1 UPP1 UQCRC1 UQCRC2 USO1 USP10 USP14 USP15 USP19 USP24 USP5 USP6NL USP7 USP9X USP9Y UTP6 UTRN VAPA VAPB VARS1 VASP VBP1 VCL VCP VCPIP1 VDAC1 VDAC2 VDAC3 VIM VPS16 VPS26A VPS35 VPS37C VPS4B VPS51 VTA1 VTI1A VTI1B WARS1 WASF2 WBP11 WDR1 WDR13 WDR26 WDR44 WDR46 WDR62 WDR77 WDR81 WNK1 WTAP XPO1 XPO5 XPO7 XPOT XRCC5 XRCC6 XRN1 XRN2 YAP1 YARS1 YBX1 YBX3 YIF1A YIPF5 YKT6 YLPM1 YTHDC1 YTHDF1 YTHDF2 YTHDF3 YWHAB YWHAE YWHAG YWHAH YWHAQ YWHAZ ZC3H13 ZC3H14 ZC3H4 ZC3HAV1L ZDHHC13 ZDHHC17 ZDHHC5 ZEB1 ZFPL1 ZFR ZNF207 ZNF326 ZNF428 ZNF638 ZNFX1 ZNRD2 ZPR1 ZW10 ZYX

Column: ADVS-12-e02269-s003.xlsx-1_Signifcant_22B_vs_EV-Gene_Name
Genes (152): ACACA ACO2 ACTN4 AHCY AHNAK AIMP1 AK2 ALDOA ANXA1 ANXA11 ANXA2 ATP2A2 ATP2B1 ATP2B4 ATP5F1B BUB3 CAPZA1 CAPZB CCT2 CCT3 CCT4 CCT5 CCT6A CCT7 CCT8 CFL1 CLIC1 COPA DDX1 DDX21 DDX39B DDX3X DDX5 DHX15 DHX9 DSTN DYNC1H1 EEF1A1 EEF2 EGFR EIF2S3 EIF3E EIF3I EIF3L EIF4A1 ERH ESYT1 FASN FLNA GDI2 GNAI3 HDLBP HNRNPA0 HNRNPA1 HNRNPA2B1 HNRNPA3 HNRNPAB HNRNPC HNRNPD HNRNPH1 HNRNPH3 HNRNPK HNRNPM HNRNPU HNRNPUL1 HSP90AA1 HSPA1B HSPA8 HSPB1 HSPD1 HSPH1 IMPDH2 ITGB1 KHDRBS1 LGALS1 MSN MTHFD1 MVP MYH9 MYL6 MYO1C MYOF NONO NOP58 NPM1 NUMA1 PABPC1 PCBP1 PDCD6IP PDHB PDLIM5 PGD PHB1 PLEC PPIA PRDX1 PRKDC PRPF8 PSME2 PTBP1 QARS1 RAB6A RAB7A RBM14 RECQL RPL11 RPL12 RPL13 RPL3 RPL30 RPL6 RPL7 RPL9 RPS14 RPS2 RPS27 RPS3A RPS8 RPS9 RPSA RRBP1 RUVBL2 SARS1 SCAMP3 SEC24C SEC31A SF3B1 SFPQ SFXN1 SHMT2 SLC25A13 SND1 STRAP TAGLN2 TARS1 TBC1D22B TBL2 TCP1 TECR TKT TLN1 TRIM28 TUBA1B UQCRC2 VCP VDAC2 VIM XRCC6 YBX1 YWHAB YWHAE YWHAH

Column: ADVS-12-e02269-s003.xlsx-2_Significant_22B_vs_H2O2-Gene_Name
Genes (220): ACLY ACO2 ACOT7 ACTN4 ADAR AHCY AHNAK AK2 ALDOA AMPD2 ANXA11 ANXA2 APEX1 ATP2B1 ATP6V1A BAIAP2L1 BCLAF1 BUB3 CAD CAND1 CAP1 CAPZA1 CAPZB CAV1 CCAR2 CCT2 CCT3 CCT6A CDC42 CLTC CNN2 COPA CORO1B CPSF7 CRIP2 CSDE1 CTNND1 CTTN DARS1 DBN1 DDX17 DDX3X DDX5 DHX15 DHX9 DPYSL2 DYNC1H1 EEF1D EFHD2 EFTUD2 EGFR EIF2S3 EIF3A EIF3C EIF3E EIF3L EIF4G1 EIF5A ELAVL1 EMD EPHA2 EPRS1 ERH EXOSC10 EZR FASN FLNA FLNB FLNC FUBP1 FUBP3 FXR1 G6PD GMPS GNAI3 GOLGB1 GTF2I HDAC2 HDLBP HMOX2 HNRNPA0 HNRNPA1 HNRNPA2B1 HNRNPA3 HNRNPAB HNRNPC HNRNPD HNRNPF HNRNPH1 HNRNPH3 HNRNPK HNRNPL HNRNPM HNRNPR HNRNPU HNRNPUL1 HNRNPUL2 HSPA1B HSPA5 HSPA8 IGF2BP1 IGF2BP2 IGF2BP3 ILF3 IMPDH2 INA IQGAP1 ITGB1 JUP KHSRP KIF5B KLC1 KRT18 LARP1 LASP1 LGALS1 LIMA1 LIN28B LLGL1 LMNA LMNB1 MAP4 MAPRE1 MARS1 MATR3 MCM6 MVP MYH9 MYL6 MYO1C MYOF NAMPT NONO NOP58 NPM1 NUMA1 NUP214 PA2G4 PABPC1 PABPC4 PAK2 PARK7 PARP1 PCBP1 PCNA PDCD5 PDCD6IP PDIA3 PFN1 PLEC PLS3 PRDX1 PRKDC PRPF6 PRPF8 PRRC2C PSMC2 PSPC1 QARS1 QKI RANBP2 RARS1 RBM14 RBM25 RBM3 RBMX RECQL RNMT RPA1 RPL30 RPS12 RPS3A RPS9 RPSA RRBP1 RUVBL1 RUVBL2 SEC23A SEC31A SERBP1 SF1 SFPQ SFXN1 SLC25A3 SND1 SNRNP70 SON SPTLC1 SRSF1 SRSF6 STIP1 STRAP SYNCRIP TAGLN2 TARDBP TBC1D22B TBL2 TCP1 THRAP3 TKT TLN1 TPM3 TRIM28 UCHL1 UPF1 UTRN VAPA VCL VCP VDAC2 VIM WDR1 XRCC6 YBX3 YTHDF3 YWHAB YWHAE YWHAH YWHAQ ZYX

Column: ADVS-12-e02269-s003.xlsx-3_Significant_22B_vs_EV-H2O2-Unnamed_1; ADVS-12-e02269-s003.xlsx-13_CRAPome_analysis-Unnamed_1
Genes (93): ACO2 ACTN4 AHCY AHNAK AK2 ALDOA ANXA11 ANXA2 ATP2B1 BUB3 CAPZA1 CAPZB CCT2 CCT3 CCT6A COPA DDX3X DDX5 DHX15 DHX9 DYNC1H1 EGFR EIF2S3 EIF3E EIF3L ERH FASN FLNA GNAI3 HDLBP HNRNPA0 HNRNPA1 HNRNPA2B1 HNRNPA3 HNRNPAB HNRNPC HNRNPD HNRNPH1 HNRNPH3 HNRNPK HNRNPM HNRNPU HNRNPUL1 HSPA1B HSPA8 IMPDH2 ITGB1 LGALS1 LMNA MVP MYH9 MYL6 MYO1C MYOF NONO NOP58 NPM1 NUMA1 PABPC1 PCBP1 PDCD6IP PLEC PRDX1 PRKDC PRPF8 QARS1 RBM14 RECQL RPL30 RPS3A RPS9 RPSA RRBP1 RUVBL2 SEC31A SFPQ SFXN1 SND1 STRAP TAGLN2 TBC1D22B TBL2 TCP1 TKT TLN1 TRIM28 VCP VDAC2 VIM XRCC6 YWHAB YWHAE YWHAH
